Paper: PMC7164260
Gene lists read by software from the paper's tables and supplementary files (Rummagene). Names were converted to human gene symbols, whatever the organism studied; row order is not kept.

Column: 13023_2020_1345_MOESM2_ESM.doc-0-ACP5
Caption: for familial Mediterranean fever (MEFV) gene and/or by next-generation sequencing of a panel of 6**2**  Additional file 2. Next-generation sequencing of a panel of 62 autoinflammatory disease genes
Genes (6): FASLG, PRF1, TREX1, MEFV, RNASEH2B, PYCARD

Column: 13023_2020_1345_MOESM2_ESM.doc-0-ADAM17
Caption: for familial Mediterranean fever (MEFV) gene and/or by next-generation sequencing of a panel of 6**2**  Additional file 2. Next-generation sequencing of a panel of 62 autoinflammatory disease genes
Genes (5): PSENEN, MVK, RNASEH2C, TRNT1, USP43

Column: 13023_2020_1345_MOESM2_ESM.doc-0-ADAR
Caption: for familial Mediterranean fever (MEFV) gene and/or by next-generation sequencing of a panel of 6**2**  Additional file 2. Next-generation sequencing of a panel of 62 autoinflammatory disease genes
Genes (5): SAMHD1, PSMA3, IFIH1, NCSTN, WDR1

Column: 13023_2020_1345_MOESM2_ESM.doc-0-AP1S3
Caption: for familial Mediterranean fever (MEFV) gene and/or by next-generation sequencing of a panel of 6**2**  Additional file 2. Next-generation sequencing of a panel of 62 autoinflammatory disease genes
Genes (5): IL10, SERPING1, PSMB4, NLRC4, XIAP

Column: 13023_2020_1345_MOESM2_ESM.doc-0-CARD14
Caption: for familial Mediterranean fever (MEFV) gene and/or by next-generation sequencing of a panel of 6**2**  Additional file 2. Next-generation sequencing of a panel of 62 autoinflammatory disease genes
Genes (5): CASP1, SH3BP2, PSMB8, NLRP1, IL10RA

Column: 13023_2020_1345_MOESM2_ESM.doc-0-CECR1
Caption: for familial Mediterranean fever (MEFV) gene and/or by next-generation sequencing of a panel of 6**2**  Additional file 2. Next-generation sequencing of a panel of 62 autoinflammatory disease genes
Genes (5): IL10RB, PSMB9, NLRP12, SLC29A3, RIPK1

Column: 13023_2020_1345_MOESM2_ESM.doc-0-DDX58
Caption: for familial Mediterranean fever (MEFV) gene and/or by next-generation sequencing of a panel of 6**2**  Additional file 2. Next-generation sequencing of a panel of 62 autoinflammatory disease genes
Genes (5): NOD2, IL36RN, MDFIC, TNFAIP3, PSTPIP1

Column: 13023_2020_1345_MOESM2_ESM.doc-0-FAM105B
Caption: for familial Mediterranean fever (MEFV) gene and/or by next-generation sequencing of a panel of 6**2**  Additional file 2. Next-generation sequencing of a panel of 62 autoinflammatory disease genes
Genes (5): RNF31, TNFRSF11A, RBCK1, LACC1, PLCG2

Column: 13023_2020_1345_MOESM2_ESM.doc-0-FAS
Caption: for familial Mediterranean fever (MEFV) gene and/or by next-generation sequencing of a panel of 6**2**  Additional file 2. Next-generation sequencing of a panel of 62 autoinflammatory disease genes
Genes (5): LPIN2, POMP, TNFRSF1A, RNASEH2A, TNFRSF9
